Paper: PMC11438190
Gene lists read by software from the paper's tables and supplementary files (Rummagene). Names were converted to human gene symbols, whatever the organism studied; row order is not kept.

Column: 13287_2024_3916_MOESM15_ESM.xlsx-Gene_Modules-TGF-b_Module
Genes (68): PMEPA1, CCN4, COL8A1, DACT1, POSTN, WNT5A, F3, EPHB2, NUAK1, TGFB1I1, COL4A2, SERPINE1, SPOCK1, ACTA2, TGFB1, MMP2, PDGFC, BHLHE40, TAGLN, TPM1, ADAM19, TPM4, CALD1, ADAM12, SULF1, GRB10, COL11A1, IGFBP7, SPARC, IGFBP3, KLF7, MYL9, ACTN1, PDLIM7, TNC, COL7A1, COL5A1, COL5A2, PALLD, TNFAIP6, CDH11, SLC26A2, COL4A1, ITGB5, TGM2, GADD45B, SPHK1, MFAP2, FN1, LOXL2, GREM1, LMCD1, NREP, VEGFA, TGFBI, IL11, INHBA, CCN2, FERMT2, COL1A1, MYH9, SOX9, BGN, THBS1, MICAL2, NUPR1, TPM2, CDH2

Column: 13287_2024_3916_MOESM15_ESM.xlsx-Gene_Modules-Senescence_Module
Genes (84): DKK1, VEGFC, GEM, SCAMP4, MMP14, MMP2, ITGA2, IGFBP5, CST3, CSF2RB, KITLG, MMP1, CXCL2, ANGPTL4, PTBP1, IL6ST, IL15RA, CXCL1, CTNNB1, PTGES, IL10RB, PIGF, ETS2, TNFRSF11B, WNT16, PLAUR, IGFBP3, CSF1, PLAT, HMGB1, FGF1, IL7R, IL6, AIF1L, SEMA3F, C3, TUBGCP2, MMP3, S100A11, PAPPA, FGF2, CTSS, CTSB, CD55, CD9, IGFBP4, CXCL12, JUN, IGFBP7, IL13RA1, PGF, SERPINE2, IGFBP6, EGFR, IGF1, CCL2, HGF, FGF7, PLAU, MIF, IGFBP2, DPP4, ANGPT1, SAT1, ICAM1, WNT2, AXL, BMP6, BEX3, EDN1, NAP1L4, VEGFA, BMP2, GDF15, TNFRSF1B, TIMP2, NRG1, PSAP, IL18BP, IL32, FAS, ACVR1B, SERPINE1, TNFRSF1A

Column: 13287_2024_3916_MOESM15_ESM.xlsx-Gene_Modules-Apoptosis_Module
Genes (33): TRAF2, NFKB1, CYCS, BIRC5, TNFRSF10B, FAS, CCNB1, CCND1, MDM2, E2F1, NFKBIE, BNIP3, TNFRSF1B, IGFBP3, MAP3K7, GADD45A, TRAF3, CASP3, MAPK8, TP53, RB1, CFLAR, CDKN1A, TNFAIP3, SERPINE1, IRF1, BNIP3L, CASP8, NFKBIA, BID, PCNA, MYC, LIF

Column: 13287_2024_3916_MOESM15_ESM.xlsx-Gene_Modules-Inflammation_Module
Genes (88): SERPING1, ADH1B, CD68, PLAUR, UBE2L6, CFB, ICAM1, SELENOP, RIPK2, PARP9, C3, IFI6, FOSL1, STAT1, TAP1, MAFF, GLRX, PSMB8, LIF, IFITM2, OAS3, PTX3, TNFAIP2, IRAK2, CXCL2, PROS1, CCL2, SAA1, SERPINB2, IFITM1, FAS, TNFRSF10B, NFKBIA, CD44, SP110, IFIT1, ANPEP, NFKBIZ, CCNB1, APOE, IFIH1, IL7R, IRF1, NT5E, CASP1, RELB, KLF4, AOX1, DCN, MX2, MX1, C1S, TFPI, IFIT2, BMP2, F10, PARP12, CXCL6, DTX3L, SAMHD1, CXCL1, C5, PLAU, C1R, DCLK1, IL32, CFH, B2M, CTSC, GADD45A, SERPINE1, MMP1, CTSS, CXCL12, CFD, DDX60, NAMPT, CA12, TNFAIP3, SOD2, TNFAIP8, IFIT3, NFKB2, MBP, IL6, GBP2, NFKB1, IFI16

Column: 13287_2024_3916_MOESM15_ESM.xlsx-Gene_Modules-Fibrosis_Module
Genes (80): COL3A1, CCN4, PCOLCE, NUAK1, SERPINH1, COL16A1, LAMB2, COL7A1, COL4A4, LAMA4, ADAM12, FOS, SERPINF1, COL8A1, SERPINE1, LOXL2, ITGB1, SULF1, LOXL1, SDC2, THBS2, INHBA, AQP1, ITGA6, COL6A1, ITGB5, LAMA2, DUSP1, ELN, ID4, COL15A1, COL1A1, COL4A2, MGP, CCDC80, ITGA4, COL12A1, MMP11, COL5A2, FN1, COL11A1, COL5A3, AEBP1, COL18A1, LAMC1, TGFB1, POSTN, COL14A1, COMP, LAMB1, TNC, LRRC15, THBS1, COL5A1, ASPN, SDC1, SPARC, ACTN1, COL8A2, CNN1, CDH11, THBS4, SPTBN1, ACTA2, FBN1, CTHRC1, LAMA5, MMP2, IGFBP5, VCAN, COL1A2, COL4A5, COL10A1, TAGLN, COL4A1, HTRA1, TIMP3, BGN, TNXB, HSPG2

Column: 13287_2024_3916_MOESM15_ESM.xlsx-Gene_Modules-Extracellular_Matrix_Module
Genes (64): LTBP3, SPOCK1, COL15A1, COL1A2, THBS2, PCOLCE2, ACAN, LAMC1, LAMA4, MFAP5, LAMB2, FBLN1, COL18A1, COL5A2, FBN1, ASPN, CILP, ELN, COL14A1, IGFBP2, SRPX2, COL5A3, LOXL1, EFEMP2, DPT, VCAN, MFAP4, PCOLCE, AEBP1, SLIT3, THBS4, FBN2, COL3A1, TNXB, COL8A2, LAMA5, SDC2, COL4A1, COL1A1, MGP, SMOC2, IGFBP5, SPARC, COMP, COL4A5, COL6A1, SERPINH1, COL16A1, MATN2, MFAP2, HTRA1, COL5A1, LAMB1, LAMA2, MMP11, LTBP4, CCN5, COL4A2, CCN4, COL8A1, NID1, SPON2, PRELP, SERPINF1
